Paper: PMC8135003
Gene lists read by software from the paper's tables and supplementary files (Rummagene). Names were converted to human gene symbols, whatever the organism studied; row order is not kept.

Column: ACEL-20-e13340-s003.docx-0-Gene_Symbol
Caption: analysis revealed that N‐CM contains 22 unique proteins out of 155 proteins (Supplementary Table **S1**)  Supplementary Material  Click here for additional data file
Genes (22): ARHGDIA HSP90B1 APOA1 EDIL3 KNG1 IGFBP2 RPSA H2AX PSAP COL6A3 PLOD1 ARCN1 CAPZB RARRES1 YWHAE CALD1 ACLY APOC3 FAM3C SRPX MGP SERPINB2

Column: ACEL-20-e13340-s003.docx-1-Gene_Symbol
Caption: analysis revealed that N‐CM contains 22 unique proteins out of 155 proteins (Supplementary Table **S1**)  Supplementary Material  Click here for additional data file
Genes (30): DDT H2AC13 PRDX2 CNN3 ARHGAP1 SERPINB6 KRT1 SPTAN1 TWF1 PLEC PSMA1 TFPI DYNLRB1 F2 TPD52L2 APOH TLN1 LTBP2 PYGB KRT10 CLIC1 SERPINA3 KRT9 CD44 PA2G4 F5 CTTN COTL1 QSOX1 TPM4
